Source: Rummagene, which extracts columns of genes from supplementary tables. Genes are given as human symbols even where the study used another organism, and not in the table's order.

Genes (770): AAK1, ABCA7, ABCB8, ABL1, ACHE, ACTA2, ADAM10, ADAMTS4, ADAP2, ADGRE2, AFDN, AFTPH, AGER, AGFG2, AGPAT1, AKAP13, ALAD, AMACR, AMN, AMPH, ANKFY1, ANKHD1-EIF4EBP3, ANKRD17, ANKS1B, ANXA11, ANXA3, AP3B2, AP3D1, AP3M2, AP3S2, AP4M1, AP4S1, AP5M1, AP5S1, AP5Z1, APBB3, APH1A, APH1B, APLP1, APLP2, APOA1, APOA2, APOA4, APOA5, APOB, APOBR, APOC1, APOC2, APOC3, APOC4, APOE, APOF, ARHGAP45, ARPP19, ARPP21, ASB9, ASCL2, ASPG, ASRGL1, ATP2A2, ATRN, ATXN7L2, AZGP1, B4GALT3, BATF, BATF2, BCAM, BCKDHA, BCKDHB, BCKDK, BCL3, BIN1, BIN2, BIN3, BLID, BLOC1S3, BMP2K, BTBD2, BTNL2, C1QA, C1QB, C1QBP, C1QC, C1R, C1S, C1orf162, C2, C3, C4A, C4B, C4BPA, C4BPB, C5, C5AR1, C5AR2, C8orf34, CALR, CAMTA1, CAMTA2, CARMIL1, CBL, CBLB, CBLC, CCDC91, CD163, CD19, CD226, CD2AP, CD300C, CD300LF, CD33, CD46, CD55, CD68, CD96, CDC16, CDC73, CDH1, CDK9, CDKN1C, CEACAM5, CELF1, CETP, CFAP74, CFB, CFHR2, CFHR4, CFI, CHAT, CHKA, CHRNA1, CHRNA10, CHRNA2, CHRNA3, CHRNA4, CHRNA5, CHRNA6, CHRNA7, CHRNA9, CHRNB1, CHRNB2, CHRNB3, CHRNB4, CHRND, CHRNE, CHRNG, CHST1, CHST5, CKB, CKM, CKMT2, CLASP1, CLASP2, CLASRP, CLEC4C, CLEC4D, CLEC4E, CLEC6A, CLIP1, CLIP2, CLNK, CLNS1A, CLU, CMKLR2, CNBP, CNN2, CNPY4, CNTN2, CNTN6, CNTNAP2, COBL, COL6A6, COLEC10, COLEC11, COLEC12, COPS6, CORIN, CORO7-PAM16, CPOX, CPSF2, CPSF3, CR1, CR1L, CRISP2, CRTAM, CSF1R, CSTF1, CTRB1, CTRB2, CTRL, CUZD1, CX3CL1, CYBB, CYBRD1, CYLD, CYP2B6, CYP2C8, CYP2C9, CYP2J2, CYP39A1, DAB2, DBT, DCANP1, DIRAS1, DIRAS2, DLD, DLL4, DMPK, DMWD, DNAJC19, DNAJC2, DNASE1L1, DNER, DOK1, DPH5, DPP7, DPP9, DSCAML1, DTX1, DTX2, DTX3, DTX4, DUSP10, ECM1, EFNA2, EFNA3, EFNA4, EFNA4-EFNA3, EFNA5, EIPR1, ELF3, ELF5, ELP6, ENSA, EPB41L3, EPHA1, EPHA10, EPHA5, EPHA6, EPHA7, EPHA8, EPHB1, EPHB2, EPHB3, EPHB4, EPHB6, EPHX2, EPN2, EPS15, EPS15L1, ERCC2, ERCC3, ERLIN1, ERMP1, ESCO1, ESPN, ESX1, ETNK2, ETNPPL, EVI5, EXOC1, EXOC2, EXOC3, EXOC3L1, EXOC3L2, EXOC3L4, EXOC4, EXOC5, EXOC6, EXOC6B, EXOC7, EXOC8, FCER1A, FCER1G, FCGR2B, FCHO1, FCHO2, FCN1, FCN2, FCN3, FECH, FEM1B, FER, FGA, FGF22, FGFBP1, FGFBP2, FGFBP3, FGL1, FGL2, FLT1, FLT3LG, FNBP1, FOSL2, FOXP2, FPR1, FSCN1, FUT2, FYN, GAB2, GAB3, GAB4, GABRA5, GAL3ST2, GAL3ST4, GAMT, GAPVD1, GDF15, GEMIN7, GGA1, GGA3, GGACT, GIGYF1, GIGYF2, GJC3, GMEB1, GNGT2, GOLGA5, GPC2, GPCPD1, GPHN, GPR17, GPR21, GPR22, GPX4, GRB10, GRIN3B, GRSF1, GSPT1, GTF2H2C, GZMM, HABP2, HAMP, HAUS2, HAUS4, HCLS1, HCST, HESX1, HEXIM1, HEXIM2, HFE, HGFAC, HIKESHI, HIP1, HIP1R, HJV, HMBS, HOXA10, HOXA4, HOXA5, HOXA7, HOXB1, HOXB3, HOXB5, HOXB7, HOXB8, HS3ST1, HS3ST2, HS3ST3A1, HS3ST3B1, HS3ST4, HS3ST5, HSD3B7, HSPB2, IFNA10, IGSF1, IL3, IL34, INF2, INPP5D, INPPL1, INTS11, INTS9, IRF2BP1, ITGAM, ITGAX, ITGB3BP, ITIH2, ITPRID2, ITSN2, JAG2, JKAMP, JUNB, JUND, KANK1, KANSL2, KANSL3, KAT8, KBTBD12, KCNA2, KCNQ1, KCTD3, KEL, KIF1C, KIR2DL4, KIRREL1, KLC3, KLF11, KLRC2, KLRG1, KLRK1, KRT34, KRT35, KRT4, KRT7, KTN1, LACTB, LAIR1, LAMTOR4, LARGE1, LARP7, LARS1, LASP1, LDLR, LDLRAP1, LEAP2, LGI3, LHX4, LPA, LRCH4, LRP1, LRP10, LRP12, LRP1B, LRP8, LRRC49, LY75, LY86, LY96, MAB21L1, MAB21L2, MARK4, MASP1, MASP2, MBL2, MBNL2, MBNL3, MCM7, MDK, MEF2C, MEIS1, MEIS2, MEIS3, MEPCE, MFNG, MICA, MICB, MINK1, MMP10, MOCS3, MPIG6B, MPO, MS4A1, MS4A10, MS4A2, MS4A3, MS4A4A, MS4A4E, MS4A5, MS4A6A, MS4A6E, MS4A7, MS4A8, MSL1, MSR1, MTNAP1, MTTP, MTX3, MXI1, MYO1A, MYO3A, MYOD1, NCSTN, NDUFS2, NECTIN1, NECTIN2, NECTIN3, NECTIN4, NEURL1, NEURL1B, NFASC, NFKB1, NFKB2, NFKBIA, NFKBIZ, NOL12, NOTCH4, NOX1, NOX3, NOX4, NPPA, NPPC, NPR3, NR1H4, NUMBL, NUP88, OLFM2, OMA1, OR2A7, OSBP, OTOF, PBX2, PCDHGB6, PCYT1A, PCYT1B, PCYT2, PDZD4, PEPD, PGA4, PGBD1, PHLDA1, PHLDA2, PHLDB2, PHOSPHO1, PICALM, PIK3CA, PIK3R1, PILRA, PILRB, PIP, PITPNM2, PITPNM3, PLN, PLTP, PNOC, PNRC1, POFUT1, POGLUT1, POLR2E, POU1F1, PPM1L, PPOX, PPP2R2D, PRKCH, PROP1, PRSS3, PRSS53, PRSS8, PSEN2, PSENEN, PSMB8, PSMB9, PSME3IP1, PTK2B, PTPN11, PTPN21, PTPN3, PTPRCAP, PVR, PVRIG, QTRT1, QTRT2, RAB34, RAB40A, RAB41, RAB4A, RAB5A, RAB5B, RAB5C, RAB6C, RAB8B, RABEP1, RAET1E, RASL10B, REEP4, REL, RELB, REPS1, REPS2, RIN2, RIN3, RNF111, RNF167, RNF185, RNF20, RNF40, RNF5, RPH3AL, RSPH6A, RSRP1, RTF2, S100A12, S100A6, S100B, SAA1, SAP25, SART3, SCARA3, SCGB2A2, SCPEP1, SCRIB, SELP, SEMA6D, SFMBT1, SFPQ, SGIP1, SH2B2, SH3BP4, SH3GL3, SH3GLB2, SHISA9, SIN3A, SIN3B, SIT1, SLAMF1, SLC11A2, SLC24A1, SLC24A4, SLC24A5, SLC2A10, SLC2A8, SLC35E4, SLC38A1, SLC38A2, SLC40A1, SLC67A1, SLC6A1, SLC6A11, SLC6A13, SLC8A1, SLC8A2, SLTM, SMUG1, SNAP47, SNAP91, SNX18, SOBP, SORCS2, SORL1, SOX3, SPCS1, SPINT1, SRRD, ST14, ST6GAL2, ST8SIA2, STAG3, STAP1, STING1, STK16, STON2, STUB1, STX1B, STX4, STXBP1, STXBP2, STXBP3, STXBP4, STXBP5, STXBP5L, SULT1C2, SYBU, SYMPK, SYNRG, SYT11, SYT8, TAF6, TAP1, TAP2, TAPBP, TAS2R60, TATDN1, TBC1D20, TBC1D7, TCN1, TEPSIN, TF, TFR2, TFRC, TGFB1I1, TIGIT, TIPARP, TLE1, TM2D3, TMEM258, TMPRSS6, TNFAIP2, TNRC18, TNS1, TOMM40, TPCN2, TPM1, TRAPPC6A, TREM1, TREM2, TREML1, TREML2, TRIM35, TRIM4, TRMT1, TSC22D2, TSC22D4, TSNARE1, TTC27, TTL, TTLL12, TUBA3E, TXLNB, UBE2B, UBE2E1, UBE2J1, UBE2L6, UBE2NL, UBE2U, UBE2V1, UBE2V2, UBE2W, UBL7, ULBP1, ULBP2, ULBP3, UROD, UROS, USF1, USP1, USP12, USP14, USP15, USP26, USP35, USP38, USP46, USP49, USP6, VAMP3, VAMP4, VAMP5, VAMP7, VAMP8, VAV3, VLDLR, VPS26B, VPS50, VPS52, VSIG4, WDR18, WDR48, WIPF1, XK, XKR3, XKRX, ZACN, ZBTB24, ZC3HAV1, ZFAND4, ZFHX4, ZFP3, ZFP36, ZFP36L1, ZFP36L2, ZKSCAN1, ZNF16, ZNF223, ZNF225, ZNF232, ZNF274, ZNF296, ZNF397, ZNF487, ZNF512, ZNF668, ZNF7, ZSCAN20, ZSCAN21, ZSCAN22, ZSCAN23, ZSCAN29, ZSCAN30, ZSCAN32, ZYX
Column: pcbi.1009903.s002.xlsx-Table_A_AD_module_gene_Annotat-Gene
Caption: **S1 Data**  Supplementary Tables: Table A: Annotation of genes in the AD disease module. Table B: Functional annotation of the genes in the AD disease module. Table C: Genes in the hierarchical network. Table D: GWAS-identified significant genes that are not in the STRING interactome.(XLSX)  Click here for additional data file

Genes (46): ALPK2, ARHGEF35, C17orf107, CASS4, CCDC25, CEACAM16, CEACAM19, CFAP119, CLPTM1, EGFL8, EML2, FAM131B, FAM209B, FBXO24, FBXO46, GPSM3, HLA-DOB, HLA-DQA1, HLA-DQA2, HLA-DQB1, HLA-DQB2, HLA-DRA, HLA-DRB1, HLA-DRB5, IGSF23, INCA1, KAT8, MBLAC1, MINDY2, MOSPD3, NKPD1, NYAP1, PPP1R35, PPP1R37, PRSS36, SCIMP, SIGLECL1, SLC12A9, SPACDR, TRAPPC14, TSBP1, VSIG10L, ZCWPW1, ZNF232, ZNF646, ZNF652
Column: pcbi.1009903.s002.xlsx-Table_D_AD_genes_not_in_STRING-PRRT1

Paper: PMC8906581
